Paper: PMC12006098
Source: Rummagene, which extracts columns of genes from supplementary tables. Genes are given as human symbols even where the study used another organism, and not in the table's order.

Column: fnagi-17-1568002.nxml-Table_1-Gene
Genes (8): IL6, CDK1, SRC, EGFR, PTGS2, CDK2, ALB, PARP1

Column: fnagi-17-1568002.nxml-Table_2-Target
Genes (9): SRC, PTGS2, EGFR, ALB, CDK1, ESR1, CDK2, MMP9, PARP1
